Paper: PMC8477535 (part 11 of 25)
Gene lists read by software from the paper's tables and supplementary files (Rummagene). Names were converted to human gene symbols, whatever the organism studied; row order is not kept.

Column: 12943_2021_1419_MOESM9_ESM.xlsx-Mal_clone_adv_patch_vs_early-Unnamed_0
Caption: 6 A, Table 1. T-cell subsets contained generally comparable cell counts in early-stage MF (9**8**)  Additional file 9: Table S8
Genes (1183): A1BG, ABHD14B, ABI3, ABRACL, ACADVL, ACAP1, ACAP2, ACOT7, ACP1, ACTB, ACTN4, ADAM12, ADAM19, ADAM8, ADD3, ADGRE5, ADGRG1, ADI1, ADSL, ADSS2, AHI1, AHNAK, AHR, AKAP11, AKAP13, AKNA, AKR1B1, AKR1C3, ALDOA, ALOX5AP, ANAPC11, ANAPC5, ANK3, ANKH, ANKRD12, ANKRD28, ANP32A, ANP32E, ANTXR2, ANXA1, ANXA11, ANXA2, ANXA5, AOPEP, AP1M1, AP3M2, AP3S1, APEX1, APLP2, APOBEC3G, APP, APRT, AQP3, AREG, ARF6, ARHGAP4, ARHGDIA, ARHGDIB, ARHGEF12, ARID5B, ARL3, ARL4A, ARL4C, ARL6IP5, ARL6IP6, ARMC2, ARPC1B, ARPC5L, ATF3, ATF4, ATF5, ATF7IP2, ATIC, ATL3, ATM, ATP1A1, ATP1B1, ATP1B3, ATP2B4, ATP5F1A, ATP5F1B, ATP5F1D, ATP5ME, ATP5MF, ATP5MK, ATP6V1H, ATP8B4, ATXN7L1, AUTS2, B2M, B4GALT1, BACH1, BAG1, BAIAP3, BASP1, BATF, BATF3, BAX, BCAP29, BCAT1, BCL2L1, BCL3, BHLHE40, BIN1, BIN2, BIRC3, BLOC1S2, BLVRB, BMP1, BNIP3L, BRK1, BTF3, BTG2, BTG3, BUB3, BUD23, BUD31, BZW1, BZW2, C12orf57, CAB39, CALCOCO2, CALM1, CALM2, CAMK1, CAMLG, CANX, CAP1, CAPG, CAPN2, CAPNS1, CARD11, CARD19, CARHSP1, CAST, CAVIN3, CBFB, CCDC107, CCDC85B, CCL1, CCL20, CCL3, CCL4, CCL5, CCM2, CCND2, CCND3, CCNG2, CCPG1, CCR10, CCR4, CCR6, CCR7, CCSER2, CCT3, CCT6A, CCT8, CD109, CD151, CD2, CD226, CD247, CD27, CD28, CD37, CD3E, CD3G, CD40LG, CD44, CD47, CD5, CD53, CD55, CD58, CD6, CD63, CD69, CD70, CD79A, CD79B, CD82, CD8A, CD9, CD96, CD99, CDC42EP3, CDC50A, CDH17, CDHR3, CDK2AP2, CDK6, CDKN1A, CDKN2A, CDKN2D, CDV3, CENPF, CFL1, CHCHD2, CHCHD3, CHN1, CHRNA6, CHURC1, CIAO2B, CIB1, CIRBP, CISD2, CISH, CKLF, CLDND1, CLEC2D, CLIC4, CLK1, CLSTN3, CLTB, CLU, CMIP, CMPK1, CMTM3, CMTM6, CNBP, CNN2, CNOT7, COA1, COL6A3, COMMD7, COMMD8, COMTD1, CORO1A, CORO1B, COX17, COX4I1, COX6C, COX7C, COXFA4L3, CPD, CPM, CPNE2, CPSF6, CRELD2, CREM, CRIP1, CRIP2, CSF1, CSF2, CSK, CSRNP1, CST3, CST7, CSTB, CTNNA1, CTSC, CTSD, CTSH, CTSW, CUEDC2, CXCL13, CXCL14, CXCR3, CXCR6, CYBA, CYC1, CYRIB, CYSLTR1, CYSTM1, CYTH4, CYTIP, DAP3, DAZAP2, DBNL, DCAF13, DDB2, DDIT4, DDOST, DECR1, DEK, DENND1B, DENND2D, DGCR6L, DGKA, DHRS7, DIAPH1, DLD, DMAC1, DMKN, DNAJC1, DNAJC15, DOCK10, DOK2, DPF3, DRC9, DSP, DSTN, DUSP1, DUSP2, DUSP4, DUSP5, DYNLL1, DYNLT3, EBP, EEF1A1, EEF1G, EEF2, EFHD2, EGLN3, EHD4, EIF2A, EIF2S3, EIF3A, EIF3E, EIF3F, EIF3G, EIF3H, EIF3L, EIF4B, EIF4H, EIF5A, ELAVL1, ELL2, ELOB, EMB, EMD, EML4, EMP1, EMP3, ENO2, ENTPD1, EPB41, EPHX2, EPS15, ERN1, ERO1A, ETFB, ETS2, EVI2B, EVL, EWSR1, F2R, FAAP20, FABP5, FAM107B, FAM174C, FAM177A1, FAM204A, FAM3C, FAM50A, FAS, FASLG, FBLN5, FBLN7, FBXO32, FCMR, FDX1, FKBP2, FLNA, FMC1, FMNL1, FNDC3B, FNTA, FOS, FOSL2, FOXP1, FRMD4B, FTH1, FTL, FURIN, FUS, FUT7, FYB1, FYN, G3BP2, GADD45GIP1, GART, GAS2L1, GBP2, GCHFR, GCNT1, GEM, GGA1, GIMAP1, GIMAP4, GIMAP5, GIMAP6, GIMAP7, GIT2, GLCCI1, GLIPR2, GLO1, GLS, GLUD1, GLUL, GMFG, GNA15, GNAI2, GNAI3, GNB1, GNB2, GNG13, GNG2, GNG4, GNG5, GNL3, GNLY, GNPTAB, GOLGA4, GOLGA7, GOLGA8B, GOLGB1, GOLIM4, GPR155, GPR171, GPR55, GPR65, GPR68, GPSM3, GPX4, GRAMD1B, GRB2, GSTK1, GSTM1, GSTM4, GSTO1, GSTP1, GTF2H5, GTSF1, GUK1, GYG1, GYPC, GZMA, GZMB, GZMH, GZMM, H1-3, H1-4, H2AC25, H2AZ1, H2AZ2, HAVCR2, HBP1, HCFC1R1, HCLS1, HCST, HDLBP, HIF1A, HILPDA, HIPK2, HLA-A, HLA-B, HLA-C, HLA-DMA, HLA-DPA1, HLA-DPB1, HLA-DQA1, HLA-DQB1, HLA-DRA, HLA-DRB1, HLA-DRB5, HLA-F, HMGB2, HMGN1, HNRNPA1, HNRNPC, HNRNPK, HNRNPLL, HOPX, HPGD, HSD17B11, HSP90AB1, HSP90B1, HSPA1A, HSPA1B, HSPA5, HSPA8, HSPB1, HSPD1, HSPH1, HTATSF1, HUWE1, ICA1, ICAM1, ICAM3, ICOS, ID2, ID3, IDH2, IDS, IER5, IFI27, IFI6, IFITM1, IFITM2, IFITM3, IFNAR1, IFNG, IFT25, IGBP1, IGFL2, IKZF1, IKZF2, IKZF3, IL10RA, IL10RB, IL13, IL16, IL26, IL27RA, IL2RA, IL2RB, IL32, IL4I1, IL9R, ILF2, ILK, IMPDH2, INHBA, INSIG1, INTS10, INTS6, IQGAP1, IRF1, IRF2BPL, IRF3, ISG15, ISG20, ITGA1, ITGAE, ITGAL, ITGB1, ITGB2, ITGB7, ITM2B, ITM2C, ITPA, ITPR1, ITSN2, JAK1, JAML, JMJD6, JUN, JUND, KCNMA1, KDELR2, KDM5B, KDSR, KIF20B, KIF22, KIR2DL1, KIR2DL3, KIR2DL4, KIR3DL2, KLF10, KLF6, KLHL42, KLRB1, KRT1, KRT10, KRT14, KRT16, KRT17, KRT5, KRT6A, KRT7, KRT81, KRT86, KRTCAP2, KRTDAP, KTN1, LAIR2, LAMP1, LAPTM4A, LAT, LBH, LCP1, LDHB, LEF1, LGALS1, LGALS3, LGALS7, LGALS7B, LGALS9, LIMA1, LIMD2, LIMS1, LIMS2, LIX1L, LMNA, LMO4, LPAR6, LPCAT4, LRRFIP1, LRRFIP2, LRRN3, LSM3, LSM5, LST1, LTA, LTB, LY6D, LY6E, MAD1L1, MAF, MAL, MALSU1, MAP1LC3B, MAP2K3, MAP3K2, MAP3K8, MAP4, MAP7D1, MAPKAPK2, MARF1, MAT2A, MAT2B, MATK, MAX, MBD2, MBP, MCL1, MCOLN2, MCRIP1, MDFIC, MDH2, MED10, METTL26, METTL8, METTL9, MFHAS1, MGAT4A, MGMT, MGST3, MICAL2, MIF, MIIP, MKI67, MNAT1, MOB1A, MORC3, MPLKIP, MPST, MPZL3, MRPL15, MRPL3, MRPL4, MRPL52, MRPS18B, MRPS24, MRPS33, MSC, MSL3, MT-ND2, MT-ND3, MT-ND4L, MT-ND6, MT1E, MT1F, MTCH1, MTHFD2, MTSS1, MX1, MXRA7, MYADM, MYH9, MYL12A, MYL12B, MYL6, MYO1E, MYO7A, MZT2A, MZT2B, NACA, NAMPT, NBAS, NBDY, NBPF15, NCAM1, NCK1, NCKAP1L, NCOR1, NCR3, NDE1, NDFIP1, NDUFA3, NDUFAB1, NDUFAF8, NDUFB5, NDUFB9, NEDD8, NEDD9, NELL2, NENF, NFATC2, NFKBIA, NFKBIZ, NIBAN1, NICOL1, NINJ1, NINJ2, NIP7, NIPSNAP1, NKG7, NLRC5, NMRAL1, NMRK1, NOB1, NPM1, NR3C1, NR4A1, NRROS, NSA2, NT5C, NTRK2, NUCLEOLIN, NUDT4, NUDT5, NUTF2, OAT, OCIAD2, OGA, OPTN, OSTF1, OXA1L, P2RY10, P4HB, PABPC1, PAG1, PAGE5, PAIP2, PAK2, PALLD, PARN, PASK, PBX4, PCBD1, PCBP1, PCGF5, PCM1, PCMTD1, PCNA, PDAP1, PDCD1, PDCD4, PDE4B, PDE4D, PDE4DIP, PDIA3, PDIA6, PDLIM4, PEBP1, PELI1, PERP, PEX2, PFKFB3, PGAM1, PGK1, PHF11, PHLDA1, PHLDA2, PHTF2, PIGC, PIK3AP1, PIK3IP1, PIM1, PIM2, PIM3, PIP4K2A, PKM, PLAAT4, PLAUR, PLEC, PLEK, PLIN3, PLP2, PLPP1, PMPCB, PNPLA2, POLD2, POLR2C, POLR2E, POLR2L, PPFIBP1, PPIA, PPIB, PPIF, PPM1G, PPP1CB, PPP1CC, PPP1R15A, PPP1R16B, PPP1R2, PPP2R2B, PPP3CA, PRDM1, PRDX1, PRDX2, PRDX3, PRDX5, PRELID1, PREX1, PRF1, PRG4, PRKACB, PRKAR1A, PRKAR2A, PRKCH, PRKX, PRMT1, PRNP, PRR13, PRRC2B, PSMB1, PSMB10, PSMB9, PTGER4, PTGS2, PTHLH, PTMS, PTP4A2, PTPN22, PTPRA, PTPRN2, PTTG1, PUDP, PYHIN1, QSOX1, RAB11A, RAB27A, RAB5IF, RAB6A, RABAC1, RABIF, RAC1, RAC2, RACK1, RALBP1, RALGAPA1, RASAL3, RASGRP1, RB1, RBBP6, RBM17, RBM4, RBM8A, RBMS1, RBMX, RBPJ, RBX1, RCBTB2, RCN2, RCSD1, RDH10, RDX, RECQL, REEP3, REEP5, REL, RELB, RFTN1, RGCC, RGS1, RGS16, RGS2, RGS9, RILPL2, RIPOR2, RNASET2, RNF125, RNF144A, RNF187, RNF213, RNH1, RNPS1, ROCK1, RORA, RPL10A, RPL13, RPL13A, RPL14, RPL15, RPL18A, RPL22, RPL22L1, RPL23, RPL23A, RPL24, RPL26, RPL27, RPL27A, RPL29, RPL3, RPL30, RPL31, RPL32, RPL34, RPL35A, RPL36, RPL36AL, RPL37, RPL37A, RPL38, RPL39, RPL4, RPL41, RPL5, RPL6, RPL7, RPL7A, RPL7L1, RPL8, RPS12, RPS13, RPS14, RPS15, RPS15A, RPS16, RPS17, RPS18, RPS19, RPS2, RPS20, RPS21, RPS23, RPS24, RPS25, RPS26, RPS27, RPS27A, RPS27L, RPS28, RPS29, RPS3A, RPS4X, RPS4Y1, RPS6, RPS6KA5, RPS7, RPS8, RPS9, RRBP1, RSL1D1, RTKN2, RTN4, RUNX2, RUNX3, S100A10, S100A11, S100A14, S100A2, S100A4, S100A6, S100A7, S100A8, S100A9, SAMD9, SAMSN1, SARAF, SBDS, SCML4, SCPEP1, SDC4, SDF2L1, SDHA, SDHC, SDHD, SEC11A, SEC61B, SEL1L3, SELENOK, SELENOM, SELENOS, SELL, SEPHS2, SEPTIN1, SEPTIN10, SEPTIN11, SEPTIN6, SEPTIN9, SERPINB9, SESN3, SF1, SFMBT2, SFN, SFXN1, SGK1, SH2D1A, SH2D2A, SH3BGRL3, SH3GLB1, SHMT2, SHOC2, SIPA1L1, SIRAL2, SIRPG, SIVA1, SKP1, SLAMF1, SLAMF6, SLBP, SLC16A3, SLC1A4, SLC1A5, SLC20A1, SLC25A24, SLC25A46, SLC25A5, SLC25A6, SLC27A2, SLC2A1, SLC2A3, SLC2A8, SLC39A6, SLC4A7, SLC66A3, SLC7A5, SLFN5, SLK, SMAP1, SMC3, SMCHD1, SMIM19, SMNDC1, SNRPA, SNRPC, SNX20, SNX9, SOCS1, SOCS3, SOD1, SOD2, SON, SOS1, SOX4, SPAG9, SPCS2, SPCS3, SPEN, SPG7, SPNS1, SPOCK2, SPPL2A, SPRY1, SPTSSA, SPTY2D1, SQLE, SRGAP2, SRGN, SRPK1, SRPK2, SRRT, SRSF4, SSB, ST13, ST7, STAM, STARD3NL, STAT3, STAT4, STK17B, STMN1, STMP1, STOM, STUB1, SUMF2, SUN2, SUPT3H, SURF4, SUSD4, SUSD6, SVIP, SYNE2, SYNGR2, SYT11, SYTL2, SYTL3, TAF7, TAGAP, TBC1D10C, TBC1D20, TC2N, TCF4, TCF7, TCTN3, TENT5C, TESC, TESPA1, TGFBR2, TGFBR3, THOC7, TIAM1, TIGIT, TIMP1, TIPARP, TKT, TLK1, TLN1, TM9SF3, TMBIM1, TMC8, TMED10, TMED4, TMED5, TMEM106B, TMEM14A, TMEM160, TMEM167A, TMEM200A, TMEM243, TMOD3, TMX4, TNF, TNFAIP3, TNFRSF18, TNFRSF1B, TNFRSF4, TNFSF10, TNFSF11, TNFSF14, TNFSF8, TNFSF9, TNIK, TNIP2, TNKS2, TNS3, TOB1, TOMM22, TOMM7, TOX, TPI1, TPM3, TPM4, TPP1, TPR, TPST2, TPT1, TRAF3IP3, TRAPPC6A, TRIB2, TSEN54, TSHZ2, TSPAN14, TSPO, TUBB, TUBB4B, TUFM, TXN, TXNIP, TYMP, TYMS, UBAC2, UBE2F, UBE2I, UBE2L6, UBE2V2, UBL5, UBL7, UFM1, UQCRC2, USP12, VAMP8, VDAC3, VIM, VPS26A, VSIR, WAS, WDFY2, WDR43, XBP1, XCL1, XCL2, YWHAH, YWHAQ, ZBED2, ZEB2, ZFAND5, ZFP36, ZFP36L1, ZFP36L2, ZG16B, ZMIZ1, ZMYND8, ZNF365, ZNF395, ZNF593, ZNF683, ZYX

Column: 12943_2021_1419_MOESM9_ESM.xlsx-Tc_adv_patch_vs_early-Unnamed_0
Caption: 6 A, Table 1. T-cell subsets contained generally comparable cell counts in early-stage MF (9**8**)  Additional file 9: Table S8
Genes (91): ACAP2, APOBEC3G, ARL2BP, ATP5F1D, C12orf57, CAST, CCDC85B, CCL4, CCL5, CD74, CD9, CLTB, COTL1, CRIP1, CST3, CXCL10, CXCL14, CXCR4, CXCR6, DMKN, DNAJB1, DSP, EEF1A1, FAAP20, FOS, FTH1, GNB2, GUK1, GZMA, GZMH, GZMK, HLA-B, HLA-DQA1, HLA-DQB1, HLA-DRB1, HSPA8, HSPB1, IFI27, IFITM3, IFNG, ITM2B, JAK1, KDELR2, KRT1, KRT10, KRT14, KRT16, KRT17, KRT5, KRT6A, KRTDAP, KTN1, LAPTM5, LCP1, LGALS7, LGALS7B, LMNA, LY6D, MT-CO2, NFKBIA, NICOL1, NKG7, PCBP1, PERP, PFN1, PPM1G, PRELID1, RAC1, RGCC, RGS1, RHOH, RPL39, RPLP2, RPS13, RPS26, RPS27A, RSRP1, S100A10, S100A11, S100A2, S100A6, S100A7, S100A8, S100A9, SERPINB4, SFN, TIMP1, UBC, YBX1, ZFP36L2, ZYX

Column: 12943_2021_1419_MOESM9_ESM.xlsx-Th_adv_patch_vs_early-Unnamed_0
Caption: 6 A, Table 1. T-cell subsets contained generally comparable cell counts in early-stage MF (9**8**)  Additional file 9: Table S8
Genes (76): ATP5F1D, CALML5, CCND3, CD37, CD3E, CLTB, COTL1, CRIP1, CST3, CXCL14, CXCR4, DMKN, DSP, EEF1A1, FKBP5, GADD45GIP1, GMFG, GNB2, GUK1, HLA-B, HSPA8, HSPB1, IFI27, IFITM1, IFITM3, IL32, ITM2A, ITM2B, JAK1, KDELR2, KRT1, KRT10, KRT14, KRT16, KRT17, KRT5, KRT6A, KRTDAP, LAMP1, LAPTM5, LDHB, LGALS7, LGALS7B, LGALS9, LY6D, LY6E, MT-ND4, NFKBIA, NICOL1, PABPC1, PCSK1N, PERP, PFN1, PLAAT4, PPM1G, RAC1, RGCC, RGS1, RPL5, RPS2, RPS3, S100A2, S100A6, S100A8, S100A9, SARAF, SCML4, SFN, SOCS1, SRGN, TNFRSF9, TPT1, TSC22D3, TXNIP, UCP2, ZYX

Column: 12943_2021_1419_MOESM9_ESM.xlsx-Treg_adv_patch_vs_early-Unnamed_0
Caption: 6 A, Table 1. T-cell subsets contained generally comparable cell counts in early-stage MF (9**8**)  Additional file 9: Table S8
Genes (157): ACAP2, ALOX5AP, ANP32B, ARHGAP15, ARHGDIB, ARID5B, ARPC1B, ATP5F1D, BIN2, C1QBP, CCDC85B, CCNH, CD37, CD3E, CD47, CLIC1, CLTB, CNBP, COTL1, CRIP1, CST3, CTLA4, CXCL14, CXCR4, CYTIP, DAZAP2, DENND2D, DMKN, DNAJB1, DUSP2, EEF1A1, EEF2, EIF3G, EIF3H, EIF3L, EIF4B, EVL, EZR, FCMR, FDX1, FKBP5, FLT3LG, FTH1, FUS, FXYD5, FYRD1, GADD45GIP1, GIMAP4, GMFG, GNB2, GNLY, GSTK1, GSTP1, GUK1, HCLS1, HERPUD1, HLA-B, HLA-DQA1, HLA-DQB1, HLA-DRB5, HMGN1, HNRNPA1, HSPA8, HSPB1, ICAM3, IFITM3, ITM2B, JAK1, KRT1, KRT10, KRT14, KRT16, KRT17, KRT5, KRT6A, KRTDAP, LAPTM5, LCP1, LDHB, LGALS1, LGALS7, LGALS7B, LITAF, LMNA, LTB, LY6D, MAL, MAP1LC3B, MRPL41, MT-CYB, MT-ND3, MT2A, NDFIP1, NFKBIA, NICOL1, PABPC1, PCBP1, PCSK1N, PDIA3, PERP, PFN1, PIM2, PIM3, PNRC1, PPDPF, PPM1G, PPP1R2, PPP4R3B, PRELID1, RAC1, RAC2, RACK1, RGCC, RGS1, RNF187, RPL3, RPL4, RPL5, RPL6, RPL8, RPS2, RPS3, RPS3A, RPS4Y1, RPS6, RPSA, RSRP1, S100A2, S100A4, S100A6, S100A8, S100A9, SARAF, SELL, SELPLG, SFN, SLC25A6, SLC2A3, SOCS1, SRGN, SRSF7, SYNE2, TMBIM6, TMEM160, TNFRSF18, TNFRSF1B, TPT1, TSC22D3, TXNIP, TYMP, UBC, UBE2N, UCP2, USP15, WAS, YBX1, YWHAH

Column: 12943_2021_1419_MOESM12_ESM.xlsx-C0_TC-1-Unnamed_0; 12943_2021_1419_MOESM12_ESM.xlsx-C0_TC-1-Gene
Caption: Additional file 12: Table S11
Genes (360): A1BG, ACAP1, AHNAK, ALDOA, ALOX5AP, AMD1, ANKRD12, ANKRD28, ANXA1, ANXA2, ANXA5, ARHGDIB, ARID5B, ATF4, ATP2A1, ATP5F1E, ATP5ME, ATP5MF, ATP5MJ, AUP1, BHLHE40, BIN1, BIRC3, BRD2, BSG, BTG1, C12orf75, C1QBP, C20orf204, CAMK4, CAPG, CAPZB, CASP8, CASS4, CCL17, CCL18, CCL19, CCR6, CD27, CD3E, CD44, CD53, CD63, CD69, CD70, CD96, CDKN1A, CDKN1B, CDKN2A, CEMIP2, CFLAR, CHD2, CHN1, CIRBP, CISH, CITED2, CKLF, CLDND1, CLEC2B, CLEC2D, CLU, CNBP, CNOT6L, COMMD6, COPS9, COX17, COX6B1, COX7B, COX7C, CREM, CRYBG1, CST3, CTSA, CTSH, CXCR4, CXCR6, CYBA, CYP2R1, CYTIP, DDX3X, DHRS7, DMD, DNAJA1, DNAJB1, DNAJB6, DOK2, DUSP1, DUSP2, DUSP4, DUSP5, DUT, EEF2, EIF1, ELF1, EMB, EPS15, ETV1, EXOC4, EZR, FASLG, FAU, FCER1G, FGFBP1, FGFBP2, FGFR1OP2, FKBP5, FOXP2, FRMD4B, FSCN1, FTH1, FXYD1, FXYD2, FXYD5, GAPDH, GEM, GIMAP1, GIMAP2, GIMAP4, GIMAP6, GIMAP7, GLIPR1, GNA13, GOLGB1, GPBP1, GSTK1, GSTP1, GTF2B, GYG1, GZMH, H1-10, H1-4, H2AX, H3-3A, H3-3B, HCST, HERPUD1, HERPUD2, HLA-C, HLA-DRA, HNRNPAB, HNRNPK, HSP90AA1, HSP90AB1, HSPA1A, HSPA1B, HSPA5, HSPA8, HSPB1, HSPH1, ID3, IDS, IER2, IFI27, IFITM2, IFITM3, IFNG, IFRD1, IKZF2, IL22, IL2RA, IL7R, ITGAE, ITK, ITPR1, IVNS1ABP, JAML, JMJD6, JMY, JUNB, KDSR, KHDRBS1, KLF6, KLRB1, KPNA2, KRT1, KRT10, KRT14, KRT5, KRT6A, KRT7, KRT81, KRT86, LAGE3, LAPTM5, LAT2, LCP1, LGALS1, LGALS3, LGALS7B, LMO4, LPAR6, LSP1, MAL, MBNL2, MCL1, MIF, MIIP, MPZL3, MRPL23, MRPS34, MSC, MT2A, MTLN, MYADM, MYH9, MYO7A, NBAS, NCOR2, NDUFA1, NDUFA11, NDUFA3, NDUFB1, NDUFB11, NDUFB9, NDUFV2, NEDD9, NIBAN1, NKG7, NOP53, NR4A1, NTRK2, OASL, OSTF1, PABPC1, PAG1, PARP8, PCM1, PDE4B, PDE4D, PET100, PFKFB3, PHTF2, PKM, PLP2, PNRC1, POLR2A, POLR2E, POLR2L, PPP1R15A, PPP1R16B, PPP1R2, PPP2R2B, PPP2R5C, PRDM1, PRDX1, PRDX2, PRNP, PTMA, PTPRC, PTTG1, RBM33, RBMS1, RBPJ, RCBTB2, RESF1, RGS1, RGS2, RGS9, RHBDD2, RHOA, RHOC, RNF19A, RNF213, ROMO1, RORA, RSBN1, RSRP1, RTKN2, RUNX2, S100A6, S100A8, SAMSN1, SARAF, SCML4, SDCBP, SDF4, SEC61G, SEMA4A, SERF2, SERINC1, SERP1, SH3BGRL3, SKIL, SLA, SLC25A5, SLC25A6, SLC2A3, SLC38A1, SLC38A2, SLC75A1, SLC7A5, SLF1, SNRPE, SOS1, SP100, SPOCK2, SPTAN1, SPTY2D1, SRGN, SRSF7, SSR2, SSR4, STAT3, STK17A, STK17B, STOM, SURF4, SYNE2, TAGAP, TANK, TCTN3, TENT5C, TERF2IP, TGIF1, THEMIS, TMA7, TMBIM6, TMEM50A, TMPRSS11E, TMSB10, TMUB1, TNF, TNS3, TOB1, TOMM7, TPGS1, TRADD, TRAT1, TRIR, TSC22D3, TUBA1A, TUBA1B, TUBA4A, TUBB4B, TXK, UBB, UBC, UBL5, UGP2, UQCR10, UQCRQ, UTRN, UXT, VAMP2, VPS51, XCL1, YBX1, YDJC, YPEL5, YWHAQ, ZC3H12A, ZC3HAV1, ZFHX3, ZFP36, ZFP36L1, ZFP36L2, ZNF267, ZNF331, ZNF683, ZNF800

Column: 12943_2021_1419_MOESM12_ESM.xlsx-C1_TC-2-Unnamed_0; 12943_2021_1419_MOESM12_ESM.xlsx-C1_TC-2-Gene
Caption: Additional file 12: Table S11
Genes (74): ALOX5AP, ANKRD28, ANXA2, ATP5F1E, BTG1, C20orf204, CAPG, CCL17, CD44, CD69, CD70, CD9, CD99, CIRBP, CXCR4, CYBA, CYTIP, FAU, FCER1G, FGFBP1, FKBP5, FXYD2, GAPDH, GIMAP1, GIMAP2, GIMAP4, GIMAP6, GIMAP7, H1-10, HCST, HNRNPDL, IL7R, JAML, KLF6, KLRB1, KRT1, KRT14, LAPTM5, LAT2, LDHA, LGALS1, LGALS3, LGALS7B, LSP1, LTB, MYO7A, NCR3, NDUFA1, NOP53, PDE4B, PLP2, PNRC1, PTHLH, PTMA, RGS1, RHOA, ROMO1, SAMSN1, SCML4, SERP1, SH3BGRL3, SRGN, STK17A, TMA7, TMPRSS11E, TMSB10, TMUB1, TOMM7, TSC22D3, TUBB3, UBA52, UBC, YBX1, ZFP36

Column: 12943_2021_1419_MOESM12_ESM.xlsx-C2_DC-1-Unnamed_0; 12943_2021_1419_MOESM12_ESM.xlsx-C2_DC-1-Gene
Caption: Additional file 12: Table S11
Genes (225): ABCA1, ABL2, AHNAK, ALDH2, ALDOA, ANKRD37, ANPEP, ANXA1, ANXA2, AOAH, AREG, ATF5, ATP5F1E, ATP5ME, ATP5MF, ATP5MG, ATP5MJ, ATP5MK, ATP6V0C, AVPI1, BIRC3, BLOC1S1, BNIP3L, BRD2, BTG1, C1QBP, C5AR1, CALHM6, CAPG, CD1C, CD3D, CD44, CD68, CD69, CD70, CD74, CD83, CEP170, CHD2, CIMAP1B, CITED2, CLEC4A, CLK1, COMMD6, COPS9, COX17, COX6B1, COX7B, COX7C, COXFA4L3, CST3, CTNNA1, CTSB, CTSL, CTSS, CXCL16, CXCL8, CYBA, CYRIA, DDT, DNAJA1, DNASE1L3, DUSP1, DUT, EEF1A1, ELOB, ENO1, FAM110A, FAU, FBP1, FCGR2A, FGFBP2, FGL2, FKBP5, FLNA, FXYD2, G0S2, GADD45B, GAPDH, GBP2, GBP5, GK, GLUL, GNA13, GNS, GPR183, GPR84, GTF2H5, GZMB, H1-10, HLA-DPA1, HLA-DPB1, HLA-DQA1, HLA-DQA2, HLA-DQB1, HLA-DRA, HLA-DRB1, HLA-DRB5, HNRNPAB, HNRNPD, HSPH1, IER2, IER3, IFI16, IFI27, IFI30, IL10RA, IL1R2, IL32, INHBA, IRF8, ITGA5, ITGB2, ITM2A, JUN, JUNB, KRT10, KRT14, KRT5, KRT7, KRT81, KYNU, LAP3, LAPTM5, LGALS3BP, LGALS7B, LILRB4, LSP1, LST1, LTB, LYZ, MAP1S, MIF, MLEC, MMP19, MMP9, MRPL23, MRPL52, MRPL57, MRPS34, MTDH, MTLN, MXD1, NDUFA1, NDUFA3, NDUFB1, NINJ1, NPC2, NR4A2, OST4, PABPC1, PET100, PKM, PLAUR, PNRC1, POLR2L, PPP1R15A, PSAP, PTMA, PTPN1, PTPRCAP, RAC2, RASGEF1B, REL, RGS1, RGS2, RIPK2, RNF144B, ROMO1, RTN4, RWDD1, S100A10, S100A8, SAT1, SDF2L1, SDF4, SEC61G, SELENOF, SEM1, SERF2, SERP1, SERPINA1, SLC1A5, SLC27A3, SLC2A3, SLC3A2, SNRPG, SOD2, SPI1, SRGN, SRSF2, ST3GAL1, ST8SIA4, STX11, TAGLN2, TERF2IP, TGFBI, TIMM8B, TMA7, TMEM258, TMSB10, TMUB1, TNFAIP3, TOMM5, TOMM7, TPGS1, TRADD, TRAF1, TRIR, TUBA1A, TUBA1C, TUBB, TXNDC17, TYMP, UBC, UBL5, UQCR11, UQCRQ, VPS37B, WARS1, YBX1, ZC3H12A, ZEB2, ZFP36L1, ZNF267

Column: 12943_2021_1419_MOESM12_ESM.xlsx-C3_TC-3-Unnamed_0; 12943_2021_1419_MOESM12_ESM.xlsx-C3_TC-3-Gene
Caption: Additional file 12: Table S11
Genes (113): ALOX5AP, ANXA2, ARHGDIB, ARID5B, ARPC2, ATP5F1E, ATP5ME, ATP5MF, ATP5MJ, BTG1, BTG2, C1QBP, CASP8, CBLB, CCL17, CCL19, CCL5, CCNH, CD28, CD3E, CD44, CEMIP2, CIRBP, CITED2, CLEC2B, CNBP, COX7C, CST3, CTLA4, CXCR4, CYBA, CYTIP, DAZAP2, DNAJB1, DOCK10, DUSP1, DUSP2, DUT, EEF1A1, ELOB, FAM110A, FKBP5, FOXP1, FTH1, GABARAPL1, GAPDH, GBP5, GNG5, GZMB, H1-10, HERPUD1, HNRNPAB, HNRNPD, HSP90AA1, HSPB1, IER2, IKZF2, JUNB, KHDRBS1, KLF6, KRT14, KRT5, KRT6A, LAPTM5, LGALS7B, MBNL1, MLEC, MT2A, NDUFA1, NDUFA3, NKG7, NOP10, OS9, PLP2, PNRC1, POLR2L, PPP1R15A, PTMA, RHOH, RIPOR2, ROMO1, RORA, RSRP1, S100A8, SAMSN1, SARAF, SAT1, SDF4, SELENOH, SERF2, SERP1, SGTB, SLC2A3, SRGN, STK17A, TAGAP, TCF25, TENT5C, TMA7, TMBIM6, TMSB10, TMUB1, TPGS1, TSC22D3, TYMP, UBC, UBL5, UQCR10, UQCR11, UQCRQ, USP15, XRCC6, YBX1

Column: 12943_2021_1419_MOESM12_ESM.xlsx-C4_TC-4-Unnamed_0; 12943_2021_1419_MOESM12_ESM.xlsx-C4_TC-4-Gene
Caption: Additional file 12: Table S11
Genes (68): ANXA1, ARHGDIB, ATP5F1E, ATP5MJ, BTG1, CCL17, CCL18, CD3E, CD44, CDKN1B, CIRBP, CITED2, CST3, CYBA, DUSP1, DYNLL1, EEF1A1, EEF1G, EIF3H, ELOB, FAU, FGFBP2, FKBP5, GAPDH, GOLPH3, GZMB, H1-10, IER2, IL32, IL7R, JUNB, KHDRBS1, KRT14, KRT7, KRT81, LAPTM5, LDHB, LGALS7B, MIF, MT2A, MTDH, NACA, NDUFA3, NDUFC1, PABPC1, PLP2, PNRC1, ROMO1, S100A8, SARAF, SDF4, SSR2, STK17A, TERF2IP, TMA7, TMSB10, TMUB1, TOMM7, TPT1, TRADD, TRIR, TSC22D3, TXNIP, UBC, UBL5, UQCR11, VAMP2, YBX1

Column: 12943_2021_1419_MOESM12_ESM.xlsx-C5_BC-Unnamed_0; 12943_2021_1419_MOESM12_ESM.xlsx-C5_BC-Gene
Caption: Additional file 12: Table S11
Genes (5): BTG1, DUSP1, EEF1A1, HSPA8, PNRC1

Column: 12943_2021_1419_MOESM12_ESM.xlsx-C6_TC-5-Unnamed_0; 12943_2021_1419_MOESM12_ESM.xlsx-C6_TC-5-Gene
Caption: Additional file 12: Table S11
Genes (76): AHNAK, ANXA1, ARHGDIB, ATP5F1E, ATP5MF, BLOC1S1, BTG1, CCL17, CCL5, CD37, CD44, CD52, CEMIP2, CIRBP, CITED2, CLEC2B, CNBP, COPS9, COX7B, CST3, CXCR4, CYBA, DNAJB1, DUSP1, DUSP2, EEF1A1, FKBP5, FXYD2, GZMA, GZMB, HNRNPAB, HNRNPD, HSPA1B, HSPB1, INPP4B, ITK, JUNB, KLF6, KRT14, KRT5, KRT7, KRT81, LAG3, LAPTM5, LGALS7B, LTB, MAL, MIF, MT2A, NDUFA3, PAK2, PNRC1, POLR2L, PPP2R5C, PTMA, ROMO1, RORA, RSRP1, S100A8, SAMSN1, SARAF, SCML4, SDF4, SEC61G, SERP1, SLC2A3, STK17A, TC2N, TERF2IP, THEMIS, TMA7, TMUB1, TNF, TOMM7, UBC, YBX1

Column: 12943_2021_1419_MOESM12_ESM.xlsx-C7_MPh-Unnamed_0; 12943_2021_1419_MOESM12_ESM.xlsx-C7_MPh-Gene
Caption: Additional file 12: Table S11
Genes (125): A1BG, A2M, ACP5, ACTB, ADM, AHNAK, ANXA1, ANXA2, ARRDC3, ATF3, ATP6V0C, AVPI1, C1QA, C5AR1, CALHM6, CAPN2, CD3D, CD3E, CD48, CD52, CD63, CD68, CD69, CD70, CD74, CHMP1B, CITED2, CORO1A, CST7, CTSB, CTSL, CTSW, CTSZ, CXCL16, CYBA, DHRS9, DNAJB1, DNM1, EEF1A1, EMP1, EMP3, ETS2, FABP3, FCGRT, FGL2, FOS, FOSB, FTH1, FTL, GIMAP7, GNAS, GPNMB, GZMB, H1-10, HIGD1A, HLA-DPA1, HLA-DPB1, HLA-DRB1, HSD3B7, IFI27, IFITM1, IL32, INSIG1, IQGAP2, ITM2A, KLF2, KLF4, KLRB1, KRT14, KRT7, KRT81, LAPTM5, LGALS3, LGMN, LILRB4, LST1, LTB, MARCO, MCL1, MGLL, MMP19, MPP1, MS4A6A, MSR1, MTSS1, MYO5A, NDUFA3, NFKBIA, NINJ1, NLRP3, NR4A2, OAZ1, PABPC4, PER1, PLD3, PLTP, PMP22, PSAP, PTPRCAP, RAB13, RAC2, RGS2, RNASE1, S100A10, SERPING1, SGK1, SNX9, SOD2, SPI1, SRGN, STX11, TCN2, TGFBI, TMA7, TNFAIP3, TNS1, TOMM7, TSPAN33, TYMP, UBC, VSIG4, WASF2, ZFAND5, ZFP36, ZNF331

Column: 12943_2021_1419_MOESM12_ESM.xlsx-C8_TC-6-Unnamed_0; 12943_2021_1419_MOESM12_ESM.xlsx-C8_TC-6-Gene
Caption: Additional file 12: Table S11
Genes (158): ALDOA, ALOX5AP, ANKRD12, ANKRD28, ANXA1, ANXA2, ANXA5, AOAH, ARHGDIB, ATF4, ATP5F1E, ATP5ME, ATP5MJ, ATP5MK, BIN1, BNIP3L, BTG1, C1QBP, C20orf204, CAPG, CCL17, CCND3, CD37, CD3E, CD44, CD70, CD96, CDKN2A, CHN1, CIRBP, CLU, CNOT6L, COX17, COX6B1, COX7B, CREM, CSF2, CST3, CXCR4, CXCR6, CYBA, CYTIP, DAZAP2, DDT, DKC1, DUSP1, DUSP2, DUSP4, DUT, EEF1A1, EEF1D, ENTPD1, ETFB, FCER1G, FGFBP1, FKBP5, FXYD2, GAPDH, GIMAP1, GIMAP4, GIMAP7, GPBP1, GSTK1, GTF2B, GZMH, H1-10, H2AX, HERPUD1, HLA-DRA, HNRNPAB, HNRNPD, HSPA1A, HSPA1B, HSPB1, IER2, ITGAE, JAML, JMJD6, JUNB, KHDRBS1, KLF6, KRAS, KRT1, KRT14, LAGE3, LGALS1, LGALS3, LGALS7B, LMNB1, LPAR6, LRP1B, LSP1, LTB, MAL, MB, MIF, MIIP, MLEC, MRPL23, MT1X, MT2A, MTLN, MYL12A, NBAS, NDUFA1, NDUFA3, NDUFB2, NKG7, PA2G4, PDE4B, PDE4D, PET100, PGK1, PKM, PLP2, PNRC1, POLR2L, PPP1R15A, PTMA, RGS1, RGS2, RHOA, RHOC, RSRP1, RTN4, S100A8, SAMSN1, SARAF, SCPEP1, SERP1, SFPQ, SH3BGRL3, SLIRP, SRGN, SRSF2, SSR2, STOM, TAGAP, TAX1BP1, TENT5C, TERF2IP, THEMIS, TIMM8B, TMA7, TMBIM6, TMEM258, TMPRSS11E, TMUB1, TSC22D3, TSHZ2, UBC, UBXN1, UQCR10, UQCRQ, YBX1, ZC3HAV1, ZFP36, ZNF683

Column: 12943_2021_1419_MOESM12_ESM.xlsx-C9_TC-7-Unnamed_0; 12943_2021_1419_MOESM12_ESM.xlsx-C9_TC-7-Gene
Caption: Additional file 12: Table S11
Genes (100): ACTB, ANXA1, ARID5B, ATP5F1E, ATP5ME, ATP5MJ, ATP5MK, BTG1, CBLB, CCL17, CCNH, CCR6, CD44, CITED2, COX6B1, COX7A2, COX7C, COX8A, CREM, CRIP1, CST3, CXCR4, CYBA, DNAJA1, DNAJB1, DUSP1, DUSP2, DUT, EEF1A1, EIF1, ELOB, EZR, GAPDH, GLIPR1, GPBP1, GZMB, H1-10, HLA-DRA, HNRNPD, HSP90AA1, HSPA8, HSPH1, IER2, IFI44L, IL32, IL7R, ITM2B, JUNB, KHDRBS1, KLF2, KRT10, KRT14, KRT5, LGALS7B, LTB, MIF, MT2A, MTLN, NDUFA1, NDUFA3, NDUFB2, NR4A2, PABPC1, PDE4B, PIK3R1, PNRC1, POLR2L, RHOH, ROMO1, RORA, RSRP1, S100A6, S100A8, SAMSN1, SARAF, SC5D, SDF4, SLC2A3, SMCHD1, SNRPE, SRGN, STK17A, TAGAP, TENT5C, TERF2IP, TMA7, TMEM258, TMSB10, TMUB1, TNFAIP3, TOMM7, TPT1, TRADD, TRIR, UBC, UBL5, UQCR10, UQCR11, YBX1, YPEL5

Column: 12943_2021_1419_MOESM12_ESM.xlsx-C10_FB-1-Unnamed_0; 12943_2021_1419_MOESM12_ESM.xlsx-C10_FB-1-Gene
Caption: Additional file 12: Table S11
Genes (136): ABCA8, ACKR3, ADH1B, ADM, AHNAK, AHNAK2, AKR1C2, ALDH1A1, ANGPTL1, ANXA1, ANXA2, ANXA5, APOD, APOE, ATP5F1E, BTG1, C1QTNF3, C1orf21, CALHM6, CAPG, CAT, CCDC80, CCL17, CCL19, CCN5, CD248, CD34, CD3D, CD40, CD52, CD82, CD99, CDC42EP5, CES1, CFD, CHRDL1, CIRBP, CLEC11A, CLEC3B, CPED1, CST7, CTSC, CTSW, CXCL12, CYBA, DCN, DEPP1, DNAJB1, DPT, DUSP1, DUT, EIF4H, EMILIN1, EMP1, EVL, FBLN1, FBLN5, FDCSP, FHL1, FKBP5, FSTL1, GABARAP, GPNMB, GPX3, GSN, GZMB, HAPLN3, HCST, HIGD1A, IER2, IGFBP5, IGFBP6, IGFBP7, IGSF10, IL32, IL4I1, JAK3, KCNE4, KRT14, LGALS3, LGALS7B, LRRN4CL, LSP1, LTB, MARCKS, MFAP5, MGP, MGST1, MIF, NDUFA11, OGN, OLFML3, OMD, OS9, OSR2, PDGFRL, PI16, PLA2G2A, PLTP, PNRC1, PODN, POLR2L, PPL, PRKG1, PSAP, PTGIS, PTPRC, PTPRCAP, RAMP3, ROMO1, S100A10, SDF4, SELENOP, SEMA3C, SFXN1, SLIT3, SLPI, SOD3, SPARC, SRPX, SUB1, SVEP1, TGFBR3, THBS2, TMBIM1, TNC, TNXB, TPGS1, TPM1, TPPP3, TRADD, TRIR, TYMP, UQCRQ, UROD, YBX1

Column: 12943_2021_1419_MOESM12_ESM.xlsx-C11_DC-2-Unnamed_0; 12943_2021_1419_MOESM12_ESM.xlsx-C11_DC-2-Gene
Caption: Additional file 12: Table S11
Genes (14): ANXA2, CD74, CLIC1, CST3, EEF1A1, HLA-DPA1, IFITM1, IL32, LSP1, PABPC1, PNRC1, SPI1, TAGLN2, YBX1

Column: 12943_2021_1419_MOESM12_ESM.xlsx-C12_TC-8-Unnamed_0; 12943_2021_1419_MOESM12_ESM.xlsx-C12_TC-8-Gene
Caption: Additional file 12: Table S11
Genes (46): ALOX5AP, ANXA2, ARHGDIB, ATP5F1E, ATP5MJ, BTG1, C1QBP, CD3E, CD44, CDKN1B, CISH, CLIC1, COX7B, FXYD2, GAPDH, GIMAP7, H1-5, H2AX, HNRNPAB, HNRNPD, HSPB1, JMJD6, KHDRBS1, KIF11, KLF6, LTB, MRPL23, MT2A, NDUFA1, NDUFA3, PKM, PLP2, POLR2L, PTHLH, PTMA, SH3BGRL3, SRGN, SURF4, TAGAP, TMA7, TMUB1, TNF, TOMM7, TRIR, UBC, YBX1

Column: 12943_2021_1419_MOESM12_ESM.xlsx-C13_TC-9-Unnamed_0; 12943_2021_1419_MOESM12_ESM.xlsx-C13_TC-9-Gene
Caption: Additional file 12: Table S11
Genes (5): ALDOA, CD44, HNRNPAB, NDUFA3, YBX1

Column: 12943_2021_1419_MOESM12_ESM.xlsx-C15_KC-Unnamed_0; 12943_2021_1419_MOESM12_ESM.xlsx-C15_KC-Gene
Caption: Additional file 12: Table S11
Genes (178): ACTG1, ADIPOR1, ADRB2, AHNAK, AHNAK2, ANXA1, ANXA2, APOE, AREG, ARID5B, ARPC2, ATP5F1E, ATP5ME, ATP5MJ, BAZ1A, BMP2, BST2, BTG2, CAV1, CCL17, CCN1, CD3D, CD48, CD52, CD69, CD9, CDKN1A, CNBP, COL17A1, CORO1A, CRIP2, CSDE1, CST3, CST7, CTSW, CYB5R1, CYBA, DCN, DDX5, DNAJA1, DNAJB11, DST, DSTN, DUSP1, DUSP14, EEF1A1, EEF1G, EEF2, EGR2, EMP1, ERF, EVL, EZR, FABP5, FAM110A, FAS, FBXW7, FOSB, FYB1, GATM, GIMAP7, GMFG, GOLGA4, GPNMB, GTF2B, GZMB, H1-10, H2AZ1, HCLS1, HCST, HNRNPH3, HSP90AB1, HSPA8, HSPB8, HSPH1, ID1, IER2, IER3, IFITM2, IL18, IL1R2, IL32, IP6K2, IRF6, ITGB4, JUN, KIAA1217, KLF10, KRT10, KRT5, KRT6B, KRT6C, KRT7, KRTDAP, LAMB3, LCP1, LDAF1, LGALS1, LIMA1, LIMD2, LITAF, LTB, LTB4R, LTB4R2, MAFB, MAX, MCL1, MYADM, NACA, NDFIP2, NDUFA3, NDUFB1, NDUFB3, NKG7, NR4A1, NXF1, OSER1, OST4, PABPC1, PANX1, PDLIM1, PER1, PERP, PITPNB, PLK2, PLPP2, PNRC1, POLR1D, POLR2L, POSTN, PPP1R15A, PRXL2A, PTPRC, PTPRCAP, PYGL, RHOB, RND3, ROMO1, RSRP1, S100A4, S100A8, S100A9, SDC4, SEC61G, SERPINB2, SERPINB4, SERPINB5, SERTAD1, SERTAD2, SFN, SOD2, SOX15, SRGN, SRSF5, TGIF1, THBS2, TIPARP, TMA7, TMED2, TNFAIP3, TNFRSF12A, TNS4, TPGS1, TPM4, TRIM29, TUBA1A, TUBA1C, TUBB2A, TYMP, UAP1, UQCR11, VIM, WFDC5, YBX1, ZC3H12A, ZC3H12C, ZFP36, ZFP36L1

Column: 12943_2021_1419_MOESM12_ESM.xlsx-C16_TC-11-Unnamed_0; 12943_2021_1419_MOESM12_ESM.xlsx-C16_TC-11-Gene
Caption: Additional file 12: Table S11
Genes (37): ARID5B, ATP5F1E, ATP5MF, BTG1, C1QBP, CCL17, COX17, CYBA, DUSP1, FTH1, GAPDH, H1-10, H2AX, HNRNPAB, IER2, KHDRBS1, KRT14, KRT7, LMNB1, MRPS34, MTLN, NDUFB1, PLP2, PNRC1, RTN4, SAMSN1, SDF4, SEC61G, SFPQ, SRGN, SRSF2, TAGAP, TERF2IP, TMA7, TMEM165, TMUB1, YBX1

Column: 12943_2021_1419_MOESM12_ESM.xlsx-C18_EC-1-Unnamed_0; 12943_2021_1419_MOESM12_ESM.xlsx-C18_EC-1-Gene
Caption: Additional file 12: Table S11
Genes (85): ACTB, AHNAK, AK4, ALDH1A1, ANXA1, ASB9, ATP5F1E, ATP5MF, ATP5MG, CADM3, CALCOCO2, CAV1, CAVIN2, CCN2, CD3D, CD52, CD74, CIART, CLU, CORO1A, COX17, COX6C, COX7A2, CST3, CTSC, CTSW, CYBA, DNAJB4, DUSP1, DUT, EBF1, EEF1A1, FAM110D, FRY, GBP2, GPX3, GZMB, H1-10, HCST, HIPK3, HLA-DPA1, HLA-E, HNRNPAB, HSD17B11, IER2, IGFBP3, IGFBP7, IL32, KHDRBS1, KRT10, LGALS3, LIFR, LTB, LYL1, MCTP1, MLEC, MMRN1, MRPL33, MRTFB, NDUFB2, NT5E, NUPR1, PECAM1, PLSCR4, PNRC1, POLR2L, PTMA, PTPRC, PTPRCAP, RAC2, ROMO1, S100A10, SERPING1, SOD2, SSBP2, TMA7, TMEM165, TMSB10, TPGS1, UBC, UQCR11, VAMP2, VIM, VWF, YBX1

Column: 12943_2021_1419_MOESM12_ESM.xlsx-C19_TC-13-Unnamed_0; 12943_2021_1419_MOESM12_ESM.xlsx-C19_TC-13-Gene
Caption: Additional file 12: Table S11
Genes (10): BTG1, CD52, CST3, EEF1A1, IFITM1, NACA, PNRC1, RACK1, TMSB4X, TPT1

Column: 12943_2021_1419_MOESM12_ESM.xlsx-C20_DC-3-Unnamed_0; 12943_2021_1419_MOESM12_ESM.xlsx-C20_DC-3-Gene
Caption: Additional file 12: Table S11
Genes (7): ACTG1, CCR7, CST3, EEF1A1, PNRC1, SPI1, UBC

Column: 12943_2021_1419_MOESM12_ESM.xlsx-C21_MFB-Unnamed_0; 12943_2021_1419_MOESM12_ESM.xlsx-C21_MFB-Gene
Caption: Additional file 12: Table S11
Genes (19): ACTA2, ACTG1, APOE, BGN, BTG1, CD74, CST3, EEF1A1, GZMB, IGFBP7, IL32, MYL9, NR4A1, PNRC1, PPP1R15A, SOD3, TAGLN, TMSB10, UBC
